Source: Rummagene, which extracts columns of genes from supplementary tables. Genes are given as human symbols even where the study used another organism, and not in the table's order.

Genes (453): ABCA3, ACOT4, ACYP1, ADCK5, ADCY2, AGBL4, AHSG, AKT3, ALDH1L2, ALDOA, AMIGO1, AMPH, ANKRD46, ANTKMT, AP2M1, AP2S1, AP3B2, ARF5, ARFIP2, ARHGDIG, ARHGEF7, ATCAY, ATF2, ATG5, ATP6V0C, ATP6V1A, ATP6V1C1, ATP6V1F, ATP6V1G2, ATRNL1, ATXN7L3, ATXN7L3B, AUNIP, B3GALT2, BABAM1, BAIAP2L2, BASP1, BEX2, BEX3, BEX5, BMAL2, BMERB1, BRPF3, BTBD10, C11orf68, C12orf43, C1orf216, C2CD5, C3orf80, C9orf40, CAB39L, CACNB1, CADM3, CAMSAP3, CAPNS1, CASQ1, CBLN2, CBLN4, CCDC124, CCK, CCKBR, CCNL2, CCT2, CD163L1, CDCA5, CDH13, CDH22, CDK5, CDKN3, CERS6, CFAP263, CHD5, CHN1, CHRD, CHRM2, CHRM3, CIBAR1, CLOCK, CLSTN1, CLSTN3, CLTA, CLTC, CNIH3, CNN1, CNRIP1, COA7, COL12A1, COL24A1, COMMD7, CREG2, CSRNP2, CTSB, CUL1, CUL3, CUX2, DCAF6, DCP2, DCTN3, DDX1, DEDD2, DENND3, DLGAP1, DNAI7, DNAJB6, DNM1, DNM1L, DOC2A, DPP10, DSTN, DUSP3, DYNC1I1, EFHD2, EGFL7, EHD3, EID2, EIF1AD, ELOC, EMC3, EMX1, ENC1, ENO2, ENSA, ETS2, EXT1, EXTL1, FAM131A, FAM163B, FAM234B, FAM3C, FAM81A, FAXC, FBXO34, FBXO40, FBXW7, FCRLB, FGF12, FHL2, FIBP, FLOT1, FLOT2, FMN1, FSD1, GABARAPL1, GAST, GDA, GDAP1L1, GET3, GFOD2, GLT1D1, GNB1L, GNG3, GOT1, GPR150, GPR162, GPR22, GPRASP1, GRK2, GSK3B, GSTA4, GUCA1B, HCN1, HK1, HPRT1, HRH1, HRK, HS3ST2, HS6ST1, HSF2, HSPB3, HTR2A, HTR5A, IARS1, IER5, IFT57, IGSF21, JAZF1, KCNC2, KCNH7, KCNIP3, KCNMA1, KCNN1, KCNS1, KCNS2, KCNT2, KCNV1, KHDRBS3, KIAA1549, KIAA1549L, KIF3A, KIF3C, KIFAP3, KLF10, KLHDC2, KLHDC3, KNSTRN, KRAS, KRT14, KRT17, LARP1B, LASP1NB, LINGO1, LMO4, LRFN2, LRRC14, LRRC47, LRRC73, LRRC75A, LRRC8B, LZTFL1, MADD, MAEL, MAN1C1, MANBAL, MAP3K12, MAPK13, MAPK8, MCHR1, MDGA2, MDH2, MED31, MEF2C, METAP1, MLIP, MLXIPL, MOAP1, MON1A, MPC2, MPND, MPPED1, MSL3, MTMR9, MTX2, MYOM2, NANOS3, NAP1L2, NBEA, NDFIP2, NELL2, NGRN, NHSL3, NICN1, NLRP3, NMNAT2, NPM2, NPPA, NRBP1, NRIP1, NRSN2, NRXN1, NRXN3, NTRK2, NUAK1, NUDCD1, NUMB, NWD2, OLFM1, OPCML, OR14I1, OSBPL10, OSCAR, OXR1, OXSM, PAFAH1B1, PAK1, PCDHAC2, PDK1, PDZRN3, PFKP, PFN2, PGBD5, PHF24, PHKG2, PINK1, PIP4K2C, PIP5K1C, PITPNB, PITRM1, PKDCC, PLD3, PNMA1, PNMA2, PNMA3, PNMA5, PNMA6A, PNMA6E, PNMA8B, POLR2H, POLR3F, POP7, PORCN, PPARG, PPFIA3, PPIA, PPME1, PPP1R14C, PPP2R5E, PPP3CB, PRKAR1B, PRKCE, PRPF8, PRSS1, PRSS3, PSMD11, PSMG1, PSMG3, PTEN, PTPA, PWP1, R3HDM1, RAB15, RAB3GAP1, RAB6B, RAD23B, RAPGEF2, RASA2, RASD1, RASL10A, RASL11B, RBFOX2, RFTN1, RHBDL1, RHEBL1, RIC3, RNF11, RNF175, RNF187, RNF19A, RNF24, RNF41, RPH3A, RPL7L1, RPRD1A, RPRM, RSL1D1, RSPO2, RTF1, RTN1, RTN4R, RTN4RL1, RTN4RL2, RXFP1, SATB2, SCG3, SCO2, SDK1, SEH1L, SELENOH, SEPTIN8, SERINC3, SERPINF1, SEZ6L2, SH2D3C, SH3GL2, SHOC2, SIRPA, SLC17A7, SLC25A44, SLC26A4, SLC30A3, SLC35A1, SLC39A10, SLC41A3, SLC4A10, SLC4A1AP, SLC60A1, SLCO2A1, SLITRK1, SLITRK4, SMAP2, SMIM43, SMS, SMYD2, SNAP25, SNCB, SNU13, SOBP, SPATS2, SPDEF, SPRED2, SRGAP3, ST3GAL1, ST8SIA5, STAMBPL1, STEAP1, STK24, STMN1, STX1A, STXBP5, SULT4A1, SV2B, SYP, SYT1, SYTL2, TAFA1, TAGLN3, TBC1D25, TBCC, TBR1, TCEA2, TERF2, TGFBR3L, THEMIS, TIMM17A, TIMM23, TIPE1, TMEM132B, TMEM132D, TMEM160, TMEM177, TMEM178B, TMEM183A, TMEM70, TMUB2, TNNT2, TOLLIP, TOMM40L, TPI1, TRAK1, TRMT10C, TSPAN17, TSPYL1, TTC19, TTC9B, TUBA1B, TUBA3C, TUBG2, TWF2, TYRO3, UBE2K, UGCG, UNC5A, UNC79, UQCC4, UQCRH, VDAC3, VIP, VIPR1, VPS25, VPS33B, VPS9D1, VSNL1, VTA1, WIPI2, WSB2, YPEL3, YPEL5, YWHAG, ZC3H15, ZNF25, ZNF425, ZNF697, ZNHIT3, ZYG11B
Column: CNS-32-e70678-s003.xlsx-AI_PLS1-Table_S2A_Genes_and_PLS1_weights_from_the_PLS_correlation_between_AI_t-map_and_gene_expression

Genes (226): ABCA1, ABCG1, ACOX1, ADAM10, ADAM15, AGER, AGO3, AK3, ALMS1, AMER2, ANKFY1, ANP32D, APH1B, APPL2, ASIC1, ASPH, ASXL2, ATP10D, ATP11C, ATXN1L, BAZ2B, BBS9, BKGD, BNIP2, BRD10, BTN2A2, C11orf65, C19orf18, C9orf85, CA12, CARD6, CARD8, CCNK, CD226, CD82, CECR2, CFAP53, CHRAC1, CLCC1, CLIC4, CMTR2, CNTLN, COL1A2, COLEC12, COPB1, CPT2, CREB3L2, CTPS2, CTSO, CXorf38, CYP2J2, CYP7B1, DFFA, DHFR2, DHX40, DIMT1, DIPK1C, DMAC2L, DPH6, DTX3L, DUS4L, EGFR, ELK3, EML4, EPAS1, EPHX2, ERBIN, ERC1, ETFRF1, EYA1, FAM114A1, FARP2, FGL2, FHL5, FN1, FOXN2, FOXO1, G3BP1, GABPA, GABPB2, GDF11, GINS3, GMNN, GPSM2, GRB10, H2AZ2, HADHB, HDAC1, HERC5, HLA-E, HLCS, ICE2, IFI44, IFT88, IKZF2, IRF7, IWS1, KCNJ10, KCTD3, KDM5A, KIAA1958, KICS2, KLHL13, KMT2C, LIFR, LRP4, LRRC1, LYAR, MAGT1, MAML2, MCMBP, MDM4, MEGF10, METTL8, MFNG, MORC4, MPST, MXRA8, NAGLU, NAIP, NBEAL1, NBPF3, NCBP3, NCKAP5, NEMP2, NEO1, NOL8, NT5C2, NTN1, ODR4, OSBPL9, PARP14, PDE6B, PDE9A, PEAK1, PGM3, PHKA1, PICALM, POC5, PRTFDC1, PTMA, QTRT2, RBL2, RCAN3, RDX, REST, RFC1, RGS8, RIN2, RSPO4, RTTN, S100PBP, SALL2, SASH1, SDS, SEC11A, SERPINB1, SERPINH1, SIK3, SLC25A51, SLC35A5, SLC35F5, SLF2, SLMAP, SMAD5, SNX19, SNX29, SNX5, SOS2, SP1, SPAG16, SPARC, SPATA13, SS18, ST6GALNAC3, STAG2, STMP1, STX18, STXBP4, STYX, SUCLG2, SUCO, SYNRG, SZRD1, TARS3, TCEA1, TCF12, TCIRG1, TEP1, TET2, TGFBR2, THAP9, TJP1, TMED7, TOB1, TRMT13, TTF2, TTLL4, TULP3, UACA, UBE2R2, UBIAD1, URI1, USP3, VEZF1, WWC3, WWTR1, XAF1, YBX1, ZBTB20, ZC3H12C, ZFHX3, ZFHX4, ZNF100, ZNF107, ZNF217, ZNF462, ZNF518A, ZNF532, ZNF599, ZNF708, ZNF710, ZNF717, ZNF841, ZNF93, ZSWIM6
Column: CNS-32-e70678-s003.xlsx-AI_PLS1--Table_S2B_Genes_and_PLS1-_weights_from_the_PLS_correlation_between_AI_t-map_and_gene_expression

Paper: PMC12775831
